Paper: PMC7749173
Source: Rummagene, which extracts columns of genes from supplementary tables. Genes are given as human symbols even where the study used another organism, and not in the table's order.

Column: 42003_2020_Article_1527.nxml--Jointly_significant_gene
Caption: neutrophil development not identified by GWAS alone, we next examined the overlap between the **1**  33 independent transcriptome-wide significant loci at least 500 kb away from any GWAS-identified variantsLAPTM5CNIH4FAM228AELMOD3SCAPMED12LABCC5FAM160A1CLK4ZNF76TENT5ACENPWPEX7GUSBVLDLRPRUNE2HNRNPKSLC31A2FCN1MYBPC3AP001257.1LYZAL121594.1SLC39A9IGDCC4XPO6ACAP1SRSF2C18orf25TIMM50ARFRP1PKNOX1PCNT
Genes (31): SCAP, TENT5A, PRUNE2, VLDLR, IGDCC4, CNIH4, GUSB, HNRNPK, MED12L, ARFRP1, XPO6, LAPTM5, FCN1, ZNF76, FHIP1A, SRSF2, ELMOD3, LYZ, ACAP1, ABCC5, FAM228A, CLK4, TIMM50, SLC39A9, PCNT, PKNOX1, ARK2N, PEX7, SLC31A2, CENPW, MYBPC3

Column: 42003_2020_1527_MOESM3_ESM.xlsx-Supplementary_Data_1-Unnamed_2
Caption: The TWAS identified a total of **1**  Supplementary Data 1–5
Genes (141): CNIH4, PEX7, LRRC37A, ZNF76, FADS1, ZNF354A, CPEB4, JAZF1, YEATS4, C6orf163, SLC39A9, FHIP1A, PXYLP1, SMIM8, RMI1, MS4A3, CARD9, SNX22, TUBD1, CXCL8, ITGA4, MTMR9, MFHAS1, CLK4, PRAG1, NCOR1, MCM3AP, ARK2N, CCDC125, ACAP1, TNFRSF10B, FADS2, TENT5A, IFITM3, GUSB, SEC16A, LRRC25, SLC49A3, TMED8, SLC22A5, PIK3R3, PIGL, PPP1R1B, FAM228A, NDUFAF1, LAPTM5, SLIT1, MYL5, IGDCC4, MS4A6A, GTF2H2C, HNRNPK, VKORC1L1, IFITM1, U2AF1, COQ8A, NUSAP1, ATM, CLVS1, TGOLN2, SOX7, PGPEP1, ALDH2, IKZF1, SCAP, PSEN2, FRAT2, SLC45A4, ZNF292, ENTR1, SLC31A2, ARL17B, SH2B3, SH3D19, NPAT, MYBPC3, TIMM50, CANX, RRP12, ERI1, BAZ2B, XKR6, RETSAT, FTH1, SAMD15, ELMOD3, XPO6, TNFRSF10C, MRPL33, CENPW, DHX40, FCN1, ZBTB16, CREB5, ALDH8A1, FCGR2B, OCLN, LYZ, PLPP6, PRORP, ARFRP1, CDK7, SPTBN1, PSMD3, AK6, GLIS3, SRSF2, TAF9, EIF2B5, ARPC2, RMC1, FAM86B2, EMILIN1, AHI1, SMPD2, PPIL6, SLC35A1, DNASE1, VLDLR, PRUNE2, LOC102724594, RNFT1, DEF6, LINC02210-CRHR1, PKNOX1, SLC25A24, ATXN1, CD302, ABCC5, NDFIP1, CBS, ZNF282, TRERF1, CADM4, GJB7, BRD3OS, PCNT, MED12L, RAPGEFL1, MAST2, PCGF3

Column: 42003_2020_1527_MOESM3_ESM.xlsx-Supplementary_Data_1-Unnamed_6
Caption: The TWAS identified a total of **1**  Supplementary Data 1–5
Genes (84): ZNF282, MFHAS1, ITGA4, FCN1, RMC1, SMIM8, ALDH8A1, JAZF1, PXYLP1, FADS2, PCNT, SLC39A9, ARFRP1, MYBPC3, GUSB, FCGR2B, PSMD3, ACAP1, TIMM50, XPO6, EMILIN1, DNASE1, AHI1, IFITM3, PLPP6, TNFRSF10C, IFITM1, PGPEP1, IGDCC4, VLDLR, PPP1R1B, LYZ, MRPL33, IKZF1, FAM228A, HNRNPK, PRUNE2, NPAT, CADM4, SNX22, SRSF2, CENPW, MYL5, NCOR1, FHIP1A, CLVS1, FTH1, TENT5A, RNFT1, ATXN1, TRERF1, RAPGEFL1, NDFIP1, LRRC25, SLC45A4, SLC31A2, MED12L, SEC16A, LAPTM5, CREB5, CLK4, SPTBN1, CXCL8, ENTR1, ZNF76, SLC25A24, TUBD1, ARPC2, TMED8, ZBTB16, SCAP, SLIT1, PPIL6, PSEN2, AK6, ABCC5, PKNOX1, BRD3OS, ELMOD3, ARK2N, PEX7, CANX, BAZ2B, CNIH4

Column: 42003_2020_1527_MOESM3_ESM.xlsx-Supplementary_Data_2-Unnamed_2
Caption: The TWAS identified a total of **1**  Supplementary Data 1–5
Genes (147): TBC1D14, RNFT1, VLDLR, SEC16A, NLRP3, SLC35A1, IFITM2, MTMR9, CARD9, CRCP, PKNOX1, PPP2R3C, MARCHF7, RERE, TNFRSF10C, FKBP15, CCM2, FRAT1, CDK12, SLC31A1, HNRNPK, DEF6, SH2B3, MICAL1, SCAP, JAZF1, CDH23, YEATS4, ARHGAP19, NCOR1, USP32, ARPC2, MS4A6A, PXYLP1, CPEB4, LEPR, GSDMB, SLC45A4, ALDH2, TRERF1, RETSAT, FADS2, CD46, TRPM7, ERI1, AS3MT, FCGR3B, NPC1, LYST, TNFRSF10B, TMBIM1, CLK4, SLC31A2, ZNF282, PRORP, JAML, CANX, FRAT2, UBXN2A, CHSY1, CBS, VMP1, SPI1, TGOLN2, NPAT, CREB5, H2BC18, PCGF3, GRPEL1, SNX1, RAPGEFL1, ZNF292, ATAD2B, EVI5, CNN2, NSF, PLEKHM1, GUSB, SLC25A24, NDFIP1, COQ8A, IFITM1, RMC1, ACAP1, GTF2H2C, ZNF76, PSEN2, LYZ, RCBTB1, FCN1, ELL, ITGAL, SMPD2, SPTBN1, MYO1G, SFI1, ITGA4, ENTR1, DENND4A, AP4E1, RARA, LTN1, SLIT1, FHIP1A, EIF3G, SLC39A9, CDK7, UNC13D, KANSL1, KDM6B, ABCC5, BAZ2B, SLC49A3, ARFRP1, MYBPC3, PPP1R3B, IFITM3, NDUFAF1, NBEAL2, THADA, ARK2N, HBS1L, CCDC125, STARD3, MYL5, C6orf163, LAPTM5, CD302, JMJD1C, SLC22A4, NUSAP1, KLHL27, CASC3, DOCK8, RRP12, LRRC25, TET2, ATM, PSD4, CSF3R, LYN, RTF1, CHD7, NT5C2, NLRP6, FCGR2B, ATXN1

Column: 42003_2020_1527_MOESM3_ESM.xlsx-Supplementary_Data_4-Supplementary_Data_4_SgRNA_spacer_sequence
Caption: The TWAS identified a total of **1**  Supplementary Data 1–5
Genes (6): GTF2H2C, CDK7, AK6, OCLN, TAF9, CCDC125
